Paper: PMC13736314
Gene lists read by software from the paper's tables and supplementary files (Rummagene). Names were converted to human gene symbols, whatever the organism studied; row order is not kept.

Column: 10875_2026_2057_MOESM1_ESM.docx-1-Gene
Genes (43): LRBA CYBB RAB27A SAMD9 TTC7A CTLA4 NCF2 RAG2 HAVCR2 STAT3 AIRE BTK FAS ACP5 ADA LIG1 FNIP1 KMT2D CHD7 JAK3 ADA2 IFNAR1 CD40LG DNMT3B TRNT1 IKZF1 CXCR4 STING1 RNASEH2B STAT1 TNFAIP3 NCF1 RAG1 NFKB1 XIAP NLRP1 ITGB2 UNC13D ATM IL2RG RELA CORO1A NLRP3
